Paper: PMC8190889
Source: Rummagene, which extracts columns of genes from supplementary tables. Genes are given as human symbols even where the study used another organism, and not in the table's order.

Column: ao1c01847.nxml--gene_name
Caption: with the therapeutic target database (TTD), comparative toxicogenomics database (CTD) and existing literature reports (**Table 2**)  Target Information of DCABCB1ABCC4ABCG2ALOX5ALOX5APAPEX1ARCA1CA12CA13CA14CA2CA3CA6CA7CA9CD4CISD1CXCR4CYP17A1CYP19A1CYP1A1CYP1B1CYP24A1DHCR7DHFRDNM1ESR1ESR2F2RFAAHFABP3FGF1FGF2FLT1FOLH1FOLR1FOSG6PDGCGLO1GPBAR1GRM2GSRHIF1AHMGCRIGFBP1IGFBP2IGFBP4IL2IL8KLMAPTMMP2MMP9MTRNDUFA4L2NDUFAB1NFE2L2NFKB1NPC1L1NPEPPSNR1H3NR1H4PDCD4PLCG1PTPsigmaQDPRRHOASERPINA6SHBGSIRT5SMARCA2SPTLC2SRD5A2SSTSTAT3TNFTRPA1TRPC3TRPC6TTRTUBB1TUBB3TYMSTYRUTS2RVCPVDR
Genes (88): ABCB1, ABCC4, ABCG2, ALOX5, ALOX5AP, APEX1, AR, CA1, CA12, CA13, CA14, CA2, CA3, CA6, CA7, CA9, CD4, CISD1, COXFA4L2, CXCL8, CXCR4, CYP17A1, CYP19A1, CYP1A1, CYP1B1, CYP24A1, DHCR7, DHFR, DNM1, ESR1, ESR2, F2R, FAAH, FABP3, FGF1, FGF2, FLT1, FOLH1, FOLR1, FOS, G6PD, GC, GLO1, GPBAR1, GRM2, GSR, HIF1A, HMGCR, IGFBP1, IGFBP2, IGFBP4, IL2, KL, MAPT, MMP2, MMP9, MTR, NDUFAB1, NFE2L2, NFKB1, NPC1L1, NPEPPS, NR1H3, NR1H4, PDCD4, PLCG1, QDPR, RHOA, SERPINA6, SHBG, SIRT5, SMARCA2, SPTLC2, SRD5A2, SST, STAT3, TNF, TRPA1, TRPC3, TRPC6, TTR, TUBB1, TUBB3, TYMS, TYR, UTS2R, VCP, VDR
